Paper: PMC12655612 (part 1 of 4)
Source: Rummagene, which extracts columns of genes from supplementary tables. Genes are given as human symbols even where the study used another organism, and not in the table's order.

Column: NIHMS2113393-supplement-Data_S10.xlsx-Supplementary_Data_10-Gene_Ontology_Themes_Angiogenesis-associated_genes_at_24_hr_from_Supplementary_Data_9_Only_showing_adj_pvalue_0_05; NIHMS2113393-supplement-Data_S10.xlsx-Supplementary_Data_10-Unnamed_5
Genes (19): BTG1 CTNNB1 EMC10 GRN HIPK2 HSPB6 ITGB1 MDK MTDH PGK1 PKM PML RHOB SP100 TNFAIP3 VEGFA VEGFB XBP1 ZC3H12A

Column: NIHMS2113393-supplement-Data_S10.xlsx-Supplementary_Data_10-Gene_Ontology_Themes_Apoptosis-associated_genes_at_24_hr_from_Supplementary_Data_9_Only_showing_adj_pvalue_0_05; NIHMS2113393-supplement-Data_S10.xlsx-Supplementary_Data_10-Unnamed_13
Genes (68): ACTB ACTG1 ACTN1 AHI1 ANKH ANXA4 APP ATF3 BBC3 BMP2 BNIP3 BTG2 BTG3 CALR CAPN2 CD44 CFLAR CLU CTNNB1 CTSB CTSD DNAJA1 EGR1 ENO2 ERBB3 FFAR4 FKBP8 FOS GPX3 GPX4 GRM4 GSTP1 HDAC2 HIGD1A HNRNPK HSP90AA1 HSP90B1 HSPA5 HSPB1 IAPP IER3 IRF1 ITGB1 JUN KCNMA1 MCL1 MEAF6 MORF4L1 MTCH1 MTDH NEUROD1 NFKBIA PPIA PPT1 PRDX3 PTMA RBM25 RHOB RSL1D1 RTN4 SAT1 SOD2 SQSTM1 TAP1 VDAC1 VEGFA XBP1 ZBTB7A

Column: NIHMS2113393-supplement-Data_S10.xlsx-Supplementary_Data_10-Gene_Ontology_Themes_Apoptosis-associated_genes_at_48_hr_from_Supplementary_Data_9_Only_showing_adj_pvalue_0_05; NIHMS2113393-supplement-Data_S10.xlsx-Supplementary_Data_10-Unnamed_20
Genes (47): ANXA4 AQP1 ARL6IP1 BEX1 BIRC3 CALR CAT CD44 CIB1 CITED2 CTSB CTSH DDIT4 EEF1E1 ERBB3 GADD45G GSTP1 HIGD1A HSP90AA1 HSP90B1 HSPA5 IER3 IFI27 IFI6 IFIT2 IFT57 IL6ST KRT18 MX1 MYDGF NME1 NME2 PARK7 PDCD5 PLSCR1 PRDX2 PRDX5 PRELID1 RPS3A SEMA3E SOD2 SQSTM1 STAT1 TFRC TMBIM4 VTCN1 XBP1

Column: NIHMS2113393-supplement-Data_S10.xlsx-Supplementary_Data_10-Gene_Ontology_Themes_Autophagy_lysosome-associated_genes_at_24_hr_from_Supplementary_Data_9_Only_showing_adj_pvalue_0_05; NIHMS2113393-supplement-Data_S10.xlsx-Supplementary_Data_10-Unnamed_27; NIHMS2113393-supplement-Data_S11.xlsx-Supplementary_Data_11-Log2_Fold_Change_of_autophagy-associated_genes_at_24_hr_from_Gene_Ontology_Theme_showing_min_pct_0_25_p_val_adj_0_05_only
Genes (30): ASAH1 ATP6AP1 ATP6V0C ATP6V1A BNIP3 CCNY CTSB CTSD DEPP1 EEF1A1 EIF4G2 FKBP8 HEXB IDS LAMP1 MTDH NEU1 PLD3 PPP2CB PPT1 PSAP PTEN RRAGD SCARB2 SH3GLB1 SQSTM1 TRIM8 VDAC1 VMP1 WIPI1

Column: NIHMS2113393-supplement-Data_S10.xlsx-Supplementary_Data_10-Gene_Ontology_Themes_Autophagy_lysosome-associated_genes_at_48_hr_from_Supplementary_Data_9_Only_showing_adj_pvalue_0_05; NIHMS2113393-supplement-Data_S10.xlsx-Supplementary_Data_10-Unnamed_36; NIHMS2113393-supplement-Data_S11.xlsx-Supplementary_Data_11-Log2_Fold_Change_of_autophagy-associated_genes_at_48_hr_from_Gene_Ontology_Theme_showing_min_pct_0_25_p_val_adj_0_05_only
Genes (31): AKT1 ATP6AP1 ATP6V0B ATP6V0C ATP6V0E2 CD164 CD63 CTSD CTSF DNASE2 EEF1A1 EEF1A2 GGA2 GNPTG GOLGA2 HAX1 HMGB1 IGF1R INS ITPR1 LAMP1 LAMP2 NPC2 PIK3R2 PPP2CB PSAP PTEN SREBF1 TMEM59 UCHL1 WDR6

Column: NIHMS2113393-supplement-Data_S10.xlsx-Supplementary_Data_10-Gene_Ontology_Themes_Calcium_signaling-associated_genes_at_48_hr_from_Supplementary_Data_9_Only_showing_adj_pvalue_0_05; NIHMS2113393-supplement-Data_S10.xlsx-Supplementary_Data_10-Unnamed_44
Genes (27): ASPH ATP2A3 CACNA1A CALM1 CALR CAMK2D CIB1 ERBB3 FGFR4 HSP90B1 HSPA5 IDS ITPR1 MYL12A NDUFAB1 NUCB2 PAM PLA2G4C PLCE1 PLSCR1 PPIF SLC25A5 SRI STIM2 TESC VEGFA VEGFB

Column: NIHMS2113393-supplement-Data_S10.xlsx-Supplementary_Data_10-Gene_Ontology_Themes_Cell_division-associated_genes_at_24_hr_from_Supplementary_Data_9_Only_showing_adj_pvalue_0_05; NIHMS2113393-supplement-Data_S10.xlsx-Supplementary_Data_10-Unnamed_52
Genes (33): ACTB APP ATRX BMP2 CALR CD47 CD81 CDC42 CDKN1A CDKN1C CDKN2A CLU CTNNB1 ERBB3 HDAC2 IRF1 JUN MZT2A PKP4 PLSCR1 PML PPP1R15A PSMD8 PTPRK RHOA RHOB RPA3 RPS27A SST TUBB4B UBC XBP1 ZFP36L1

Column: NIHMS2113393-supplement-Data_S10.xlsx-Supplementary_Data_10-Gene_Ontology_Themes_Cell_division-associated_genes_at_48_hr_from_Supplementary_Data_9_Only_showing_adj_pvalue_0_05; NIHMS2113393-supplement-Data_S10.xlsx-Supplementary_Data_10-Unnamed_59
Genes (39): ADGRG1 APLP2 BTG3 CALR CDK6 CDKN1A CIB1 COX17 EEF1E1 GNL3 GSTP1 IL6ST INHBA IRF1 ITGA1 MEIS2 MZT2B NAMPT NME1 PDCD5 PLAAT4 PPP1CB PSMB4 PSMF1 S100A11 SKP1 SOD2 SST STAT1 STAT3 TESC TFRC TIMP1 TUBB4B UBA52 UBB UBC XBP1 YWHAE

Column: NIHMS2113393-supplement-Data_S10.xlsx-Supplementary_Data_10-Gene_Ontology_Themes_Cytoskeleton-associated_genes_at_24_hr_from_Supplementary_Data_9_Only_showing_adj_pvalue_0_05; NIHMS2113393-supplement-Data_S10.xlsx-Supplementary_Data_10-Unnamed_66
Genes (73): ACTB ACTG1 ACTN1 APLP2 ARPC1A ARPC2 ASAP1 BBC3 BMP2 CACNA1A CALD1 CAPZA2 CAPZB CDC42 CDC42EP1 CLDN4 CLU CTNNB1 DDX60 DMTN DNAJA1 EEF1A1 ENPP2 FGFR1 FMNL2 GNAQ GRN HDAC2 HNRNPC HSP90AA1 HSPA5 ITGB1 KCNMA1 KTN1 MAP1B MAPRE1 MARCKS MYH10 MYH9 MYL12A MYL12B NCKAP1 P4HB PAK3 PARVB PDLIM1 PFN1 PFN2 PKP4 PLCE1 PPP1CA PPP2CB PTEN PTPRK RAC1 RAP2B RASSF7 RBM39 RHOA RHOB SPINT2 SST SYNE2 TMOD1 TPM1 TRIOBP WASF2 XBP1 YWHAB YWHAE YWHAH YWHAQ ZC3H12A

Column: NIHMS2113393-supplement-Data_S10.xlsx-Supplementary_Data_10-Gene_Ontology_Themes_Cytoskeleton-associated_genes_at_48_hr_from_Supplementary_Data_9_Only_showing_adj_pvalue_0_05; NIHMS2113393-supplement-Data_S10.xlsx-Supplementary_Data_10-Unnamed_73
Genes (23): ABLIM1 ATP1A1 ATP1B1 ATP2B4 CACNA1A CFAP221 COBL CORO7 FLNB HNRNPU HOOK1 ITGB1 PARVB PDLIM2 PFN2 PRKCE PXN S100A10 SORBS3 SYNPO TUBA1A TUBA1C VIL1

Column: NIHMS2113393-supplement-Data_S10.xlsx-Supplementary_Data_10-Gene_Ontology_Themes_DNA_damage_p53_signaling-associated_genes_at_24_hr_from_Supplementary_Data_9_Only_showing_adj_pvalue_0_05; NIHMS2113393-supplement-Data_S10.xlsx-Supplementary_Data_10-Unnamed_80
Genes (28): APP ATF3 BMP2 BTG2 CD81 CDKN1A CDKN2A CTSD DAD1 EDF1 FOS IER3 JUN MRPL40 NUDT9 PERP PPP1R15A PSMD8 RAP2B RPA3 RPS27A SAT1 SOCS1 TAP1 TSPYL2 UBC VWA5A ZFP36L1

Column: NIHMS2113393-supplement-Data_S10.xlsx-Supplementary_Data_10-Gene_Ontology_Themes_DNA_damage_p53_signaling-associated_genes_at_48_hr_from_Supplementary_Data_9_Only_showing_adj_pvalue_0_05; NIHMS2113393-supplement-Data_S10.xlsx-Supplementary_Data_10-Unnamed_88
Genes (20): ABAT BTG2 CD81 CD82 CDKN1A COQ8A CTSD CTSF EPHX1 FOS NDRG1 PMM1 PSMB4 PSMF1 RPL18 RPL36 S100A10 UBA52 UBB UBC

Column: NIHMS2113393-supplement-Data_S10.xlsx-Supplementary_Data_10-Gene_Ontology_Themes_Extracellular_matrix-associated_genes_at_24_hr_from_Supplementary_Data_9_Only_showing_adj_pvalue_0_05; NIHMS2113393-supplement-Data_S10.xlsx-Supplementary_Data_10-Unnamed_97
Genes (17): ACTN1 ANXA4 BMP2 BSG CAPN2 CD47 CLU CTSD HSP90B1 LGALS3BP NPNT P4HA2 PKM PLOD3 PLSCR1 SERPINA3 SERPING1

Column: NIHMS2113393-supplement-Data_S10.xlsx-Supplementary_Data_10-Gene_Ontology_Themes_Extracellular_matrix-associated_genes_at_48_hr_from_Supplementary_Data_9_Only_showing_adj_pvalue_0_05; NIHMS2113393-supplement-Data_S10.xlsx-Supplementary_Data_10-Unnamed_104
Genes (5): ITGB1 LAMB1 NRXN1 SDC2 TTR

Column: NIHMS2113393-supplement-Data_S10.xlsx-Supplementary_Data_10-Gene_Ontology_Themes_Gene_expression-associated_genes_at_24_hr_from_Supplementary_Data_9_Only_showing_adj_pvalue_0_05; NIHMS2113393-supplement-Data_S10.xlsx-Supplementary_Data_10-Unnamed_112
Genes (162): ACTB AHI1 ALKBH5 APLP2 APP ATF3 ATF6B ATRX BMP2 BPTF BRD4 CALR CD81 CEBPD CELF3 CIRBP CSDE1 CSRNP1 CTNNB1 DDX17 DDX3Y DDX60 EEF1A1 EEF1G EGR1 EGR4 EIF3E EIF3H EIF4A2 EIF4B EIF4G2 EIF5 EIF5A ELAVL4 ELF2 ELF3 ENO1 FAU FOS HDAC2 HNRNPA1 HNRNPA2B1 HNRNPA3 HNRNPC HNRNPDL HNRNPH1 HNRNPK HSF4 HSP90AA1 HSPB1 INHBA IRF1 IRF7 IRF9 JUN JUNB JUND KDM6B KHDRBS1 KLF6 LMO1 LUC7L3 MAFF MEIS2 MLXIP MRPL33 MRPL54 MRPS24 MTDH MYRF NCOA7 NFKBIA NHP2 NR4A2 NUDT4 PABPC1 PABPN1 PAIP2 PARP9 PATZ1 PFN1 PLSCR1 PNISR PNN PPIA PTMA RBM25 RBM39 RPL10 RPL12 RPL13 RPL13A RPL14 RPL15 RPL17 RPL18 RPL19 RPL21 RPL22 RPL23A RPL27 RPL27A RPL29 RPL3 RPL30 RPL34 RPL35 RPL37 RPL38 RPL39 RPL4 RPL41 RPL5 RPL6 RPL8 RPL9 RPLP0 RPLP1 RPLP2 RPS11 RPS13 RPS14 RPS18 RPS2 RPS23 RPS26 RPS27A RPS3 RPS4X RPS4Y1 RPS5 RPS9 RSL1D1 SAMHD1 SECISBP2 SERPINA3 SFPQ SLC2A4RG SNRNP70 SNRPD2 SNRPN SOD2 SORL1 SP100 SQSTM1 SRP9 SRRM1 SRSF11 SRSF5 STAT3 TCF25 TSPYL2 TUBA1B UBA52 WWC1 XBP1 YBX1 YWHAH ZC3H12A ZFP36L2 ZNF292 ZNF579

Column: NIHMS2113393-supplement-Data_S10.xlsx-Supplementary_Data_10-Gene_Ontology_Themes_Gene_expression-associated_genes_at_48_hr_from_Supplementary_Data_9_Only_showing_adj_pvalue_0_05; NIHMS2113393-supplement-Data_S10.xlsx-Supplementary_Data_10-Unnamed_119
Genes (63): EEF1A1 EEF1A2 EEF1G EEF2 EGR1 EIF4A2 FAU FOS JUN MRTFB NFIB RPL10A RPL11 RPL13A RPL14 RPL15 RPL17 RPL18 RPL21 RPL22 RPL23 RPL23A RPL24 RPL26 RPL27 RPL27A RPL29 RPL3 RPL30 RPL31 RPL34 RPL35 RPL36 RPL36AL RPL37 RPL37A RPL38 RPL39 RPL4 RPL7 RPL8 RPL9 RPLP0 RPLP2 RPS10 RPS11 RPS13 RPS14 RPS15A RPS16 RPS2 RPS21 RPS23 RPS25 RPS27 RPS27A RPS28 RPS29 RPS3 RPS3A RPS6 RPSA UBA52

Column: NIHMS2113393-supplement-Data_S10.xlsx-Supplementary_Data_10-Gene_Ontology_Themes_Immune_response-associated_genes_at_24_hr_from_Supplementary_Data_9_Only_showing_adj_pvalue_0_05; NIHMS2113393-supplement-Data_S10.xlsx-Supplementary_Data_10-Unnamed_127
Genes (183): ACLY ACTG1 ADAR AHCYL1 ALOX5 APLP1 APLP2 APP ARPC1A ARPC2 ASAH1 ATF3 ATF6B ATP6AP2 ATP6V0C ATP6V1A BLVRB BMP2 BSG BTG1 BTG2 BTG3 CANX CAPZA2 CAPZB CCNL1 CD44 CD47 CD59 CD81 CD99 CDC42 CDKN1A CDKN2A CEBPD CFH CFLAR CHGA CLDN4 COMMD7 COX16 COX5B COX7C CST3 CTNNB1 CTSB CTSD DDX60 DUSP1 DUSP5 EEF1A1 EEF2 EGFL7 EGR1 EIF4A2 EIF4G2 FBXO7 FKBP1A FOS FOXP1 GPX4 GRN GSTP1 HEXB HIPK2 HLA-E HNRNPA2B1 HNRNPC HNRNPDL HOPX HSP90AA1 HSPA5 ID1 IER3 INHBA IRF1 IRF7 IRF9 ITGB1 ITM2C JUN JUNB JUND KDM6B KIF5C KLF6 KLHL42 LAMP1 LGALS3BP LY6E MAFF MARCKS MCL1 MTDH MX1 NCKAP1 NCOA7 NFE2L2 NFKBIA NFKBIZ NPNT NR4A2 OAS1 P4HB PAK3 PARP9 PCBP2 PDIA3 PKM PLAGL1 PLD3 PLOD3 PLSCR1 PML PNRC1 POMC PPIA PPP1R15A PPP2CB PPY PRNP PSMA1 PSMD2 PSMD8 PTEN PTPRN2 RASGRP1 RGS16 RHOA RHOB RNF130 RPA3 RPL13A RPL14 RPL15 RPL27 RPL27A RPL30 RPL34 RPL35 RPL38 RPL41 RPLP0 RPLP1 RPS14 RPS2 RPS23 RPS27A RPS27L RPS3 RPS9 RRAGD SAMHD1 SAT1 SERPING1 SLC12A2 SOD2 SP100 SQSTM1 SURF4 TAP1 TENT5A TICAM1 TNFAIP3 TNFRSF21 TRIB1 TRIM56 TRIM8 TTR UBC UBE2D2 UBE2D3 UBE2E3 UBE2V2 VAMP2 VAPA VEGFA WASF2 WSB1 XBP1 YWHAB ZC3H12A ZFP36L1

Column: NIHMS2113393-supplement-Data_S10.xlsx-Supplementary_Data_10-Gene_Ontology_Themes_Immune_response-associated_genes_at_48_hr_from_Supplementary_Data_9_Only_showing_adj_pvalue_0_05; NIHMS2113393-supplement-Data_S10.xlsx-Supplementary_Data_10-Unnamed_134
Genes (136): AKT1 APOL6 APP ATP6V0B ATP6V0C ATP6V0E2 C2CD4A C2CD4B CALM1 CALR CD44 CD55 CD63 CD81 CDC42SE2 CDKN1A CEBPD COX14 COX20 COX5A COX5B COX7B COX8A CREB3L2 CST3 CTSZ CYCS DNAJB9 DNAJC3 DTX3L DZIP3 EEF1A1 EEF2 ELOC ERO1A EXOSC6 FTH1 GCH1 GFPT1 GSTO1 GSTP1 HLA-A HLA-B HLA-C HLA-E HOPX HSPA1A HSPA1B HSPA5 IER3 IGFBP7 IRF1 IRF9 ITM2C JAK1 JUNB MVP NAMPT NFASC NFKBIA ODC1 PFKP PGRMC1 PLIN2 PLSCR1 PRDX4 PRDX5 PSMA3 PSMA6 PSMA7 PSMB10 PSMB3 PSMB4 PSMB6 PSMB8 PSME1 PSME2 PSMF1 PTGES3 PTPRN2 QPCT RABGAP1L RNF213 RPL10A RPL13A RPL15 RPL18 RPL21 RPL23 RPL23A RPL27 RPL27A RPL30 RPL31 RPL35 RPL36AL RPL37A RPL38 RPL4 RPL7 RPL9 RPS11 RPS14 RPS16 RPS2 RPS3A RPS6 RPSA SAT1 SEC61B SEC61G SERPINB6 SKP1 SNAP25 SOCS1 SOD1 SOD2 SPPL2A SQSTM1 SRI STAP2 STAT1 STAT3 TAPBP TBL1X TERF2IP TIMP2 TKT TUBB4B UBA52 UBB UBC VEGFA WFS1 XBP1 YWHAE

Column: NIHMS2113393-supplement-Data_S10.xlsx-Supplementary_Data_10-Gene_Ontology_Themes_Ion_channels-associated_genes_at_48_hr_from_Supplementary_Data_9_Only_showing_adj_pvalue_0_05; NIHMS2113393-supplement-Data_S10.xlsx-Supplementary_Data_10-Unnamed_148
Genes (12): ATP1A1 ATP1B1 ATP1B3 ATP6AP1 ATP6V0B ATP6V0C ATP6V0E2 CALM1 SLC4A4 UBA52 UBB UBC

Column: NIHMS2113393-supplement-Data_S10.xlsx-Supplementary_Data_10-Gene_Ontology_Themes_MAPK_signaling-associated_genes_at_24_hr_from_Supplementary_Data_9_Only_showing_adj_pvalue_0_05; NIHMS2113393-supplement-Data_S10.xlsx-Supplementary_Data_10-Unnamed_155
Genes (20): BMP2 CAV2 CD24 CD81 CDC42 DUSP1 DUSP3 DUSP5 FGFR1 FOS GRM4 HSPB1 IAPP JUN JUND PAK3 PPIA SPRED3 WWC1 ZC3H12A

Column: NIHMS2113393-supplement-Data_S10.xlsx-Supplementary_Data_10-Gene_Ontology_Themes_MAPK_signaling-associated_genes_at_48_hr_from_Supplementary_Data_9_Only_showing_adj_pvalue_0_05; NIHMS2113393-supplement-Data_S10.xlsx-Supplementary_Data_10-Unnamed_162
Genes (50): CACNA1A CALM1 CAMK2D CCL2 CX3CL1 DUSP1 ERBB3 FGFR4 FLNB FOS GBP1 ICAM1 IGF1R IL6ST INS INSR JAK1 JUND LGALS9 NCOA3 NR4A1 PEBP1 PIK3R2 PPM1A PPP1CB PPP2CB PSMA3 PSMA6 PSMA7 PSMB10 PSMB3 PSMB4 PSMB6 PSMB8 PSMB9 PSME1 PSME2 PSMF1 RAP1A RASA4 RASGRF1 RPS27A RPS6KA3 SPRED3 TAOK1 UBA52 UBB UBC VEGFA VEGFB

Column: NIHMS2113393-supplement-Data_S10.xlsx-Supplementary_Data_10-Gene_Ontology_Themes_Mitochondrial-associated_genes_at_24_hr_from_Supplementary_Data_9_Only_showing_adj_pvalue_0_05; NIHMS2113393-supplement-Data_S10.xlsx-Supplementary_Data_10-Unnamed_169
Genes (92): ATF3 ATP1B1 ATP5MC1 ATP5MC2 ATP5MC3 ATP5MG ATP5PO ATP6AP1 ATP6AP2 ATP6V0C ATP6V1A ATP6V1G1 BSG BTG1 CCNI CKMT1A CLU COX11 COX16 COX5B COX6C COX7A1 COX7A2 COX7B COX7C COXFA4 CYCS DUSP1 ENO1 ENO2 ERRFI1 ETFB ETFDH FOS GADD45GIP1 GAPDH GPX3 GPX4 HINT2 HSPA5 IDS IER3 IFI27L2 JUN JUNB KLF6 LDHA MAFF MIF MPC1 MRPL28 MRPL33 MRPL40 MRPS24 MYH9 NDUFA1 NDUFA13 NDUFA6 NDUFB4 NDUFB7 NDUFS5 NDUFV2 P4HA2 PAM PDK3 PDK4 PGK1 PNRC1 PPA1 PPP1R15A PRDX3 PRNP PTPRK RHOB RPS27A RPS3 RRAGD SDHC SLC25A3 SLC25A5 SLC25A6 TMBIM6 TNFAIP3 TOMM20 TPD52 TPI1 UQCRB UQCRH VDAC1 VEGFA WSB1 ZNF292

Column: NIHMS2113393-supplement-Data_S10.xlsx-Supplementary_Data_10-Gene_Ontology_Themes_Mitochondrial-associated_genes_at_48_hr_from_Supplementary_Data_9_Only_showing_adj_pvalue_0_05; NIHMS2113393-supplement-Data_S10.xlsx-Supplementary_Data_10-Unnamed_176; NIHMS2113393-supplement-Data_S11.xlsx-Supplementary_Data_11-Log2_Fold_Change_of_mitochondria-associated_genes_at_48_hr_from_Gene_Ontology_Theme_showing_min_pct_0_25_p_val_adj_0_05_only
Genes (95): AKT1 ALDOA AQP1 ATP1B1 ATP2B4 ATP5F1C ATP5F1D ATP5F1E ATP5MC1 ATP5MC2 ATP5MC3 ATP5MF ATP5PD ATP5PO ATP6AP1 ATP6V0B ATP6V0C ATP6V0E2 ATP6V1D BNIP3L CDKN1A CDKN1C CFTR CHCHD10 COA1 COX14 COX17 COX20 COX5A COX5B COX6A1 COX6B1 COX6C COX7A1 COX7A2 COX7B COX8A COXFA4 CYB5A CYCS DMAC1 DUSP1 EGR1 ENO2 FOS GATM HADHB HIGD1A HMGB1 IGF1R INS JUN KLHL24 LDHA LDLR MAOA MDH1 MDH2 MPC1 MRPL13 MXI1 NDRG1 NDUFA1 NDUFA12 NDUFA13 NDUFA2 NDUFA8 NDUFA9 NDUFAB1 NDUFB1 NDUFB2 NDUFB3 NDUFB4 NDUFC2 NDUFS1 NDUFV2 NNT PABPN1 PDE3A PDK3 PPA1 RORA RPS6 SDC2 SLC25A1 STMP1 TIMM10 TMEM14B TMEM14C TPD52 UQCR10 UQCRB UQCRQ VEGFA ZFP36

Column: NIHMS2113393-supplement-Data_S10.xlsx-Supplementary_Data_10-Gene_Ontology_Themes_Myc-associated_genes_at_24_hr_from_Supplementary_Data_9_Only_showing_adj_pvalue_0_05; NIHMS2113393-supplement-Data_S10.xlsx-Supplementary_Data_10-Unnamed_183
Genes (33): CANX CNBP DEK EIF4G2 HNRNPA1 HNRNPA2B1 HNRNPA3 HNRNPC HPRT1 LDHA NAP1L1 NHP2 ODC1 PABPC1 PPIA PRDX3 PRDX4 PSMA1 PSMD8 RPL14 RPL34 RPL6 RPLP0 RPS2 RPS3 RPS5 RSL1D1 SET SLC25A3 SNRPD2 VDAC1 YWHAE YWHAQ

Column: NIHMS2113393-supplement-Data_S10.xlsx-Supplementary_Data_10-Gene_Ontology_Themes_Myc-associated_genes_at_48_hr_from_Supplementary_Data_9_Only_showing_adj_pvalue_0_05; NIHMS2113393-supplement-Data_S10.xlsx-Supplementary_Data_10-Unnamed_192
Genes (33): COX5A EXOSC7 GNL3 HDGF HNRNPA1 HNRNPC HNRNPU HSPE1 LDHA NDUFA13 NHP2 NME1 NPM1 ODC1 PABPC1 PHB1 PRDX4 PSMA6 PSMA7 PSMB3 RPL14 RPL18 RPL22 RPL34 RPL6 RPLP0 RPS10 RPS2 RPS3 SNRPA1 SNRPD1 SNRPG SRSF7

Column: NIHMS2113393-supplement-Data_S10.xlsx-Supplementary_Data_10-Gene_Ontology_Themes_PI3K-mTORC_signaling-associated_genes_at_24_hr_from_Supplementary_Data_9_Only_showing_adj_pvalue_0_05; NIHMS2113393-supplement-Data_S10.xlsx-Supplementary_Data_10-Unnamed_201
Genes (32): ACLY ATP5MC1 BTG2 CALR CANX EGR1 ENO1 ERBB3 GAPDH HDAC2 HPRT1 HSP90B1 HSPA5 IDI1 INSIG1 JUN LDHA PGK1 PML PPA1 PPIA PPP1R15A PTEN RING1 SCD SQSTM1 TNRC6B TPI1 UBC UBE2D3 VAPA XBP1

Column: NIHMS2113393-supplement-Data_S10.xlsx-Supplementary_Data_10-Gene_Ontology_Themes_PI3K-mTORC_signaling-associated_genes_at_48_hr_from_Supplementary_Data_9_Only_showing_adj_pvalue_0_05; NIHMS2113393-supplement-Data_S10.xlsx-Supplementary_Data_10-Unnamed_208
Genes (51): AKT1 ATP5MC1 ATP6V1D CALR CASTOR2 EEF1E1 EIF4B ERBB3 ERO1A FGFR4 FNIP2 GAPDH GLRX HSP90B1 HSPA5 HSPE1 IGF1R INS INSR ITGB1 LAMB1 LDHA LDLR NAMPT NR4A1 OCRL PI4KB PIK3R2 PLCE1 PLOD2 PPA1 PPP2CB PSMA3 PSMB4 PSMF1 PTEN RPS27A RPS6KA3 SDF2L1 SGK3 SPP1 SQSTM1 TFRC UBA52 UBB UBC VEGFA VEGFB VLDLR WDR59 XBP1

Column: NIHMS2113393-supplement-Data_S10.xlsx-Supplementary_Data_10-Unnamed_215
Genes (156): ACTG1 AHCYL1 AOPEP APP ASPH ATF3 ATF6B ATP6AP2 ATP6V0C BBC3 CALR CANX CAPN2 CAPZA2 CAPZB CD59 CDC42 CERS6 CHGA CLU CNIH2 CPE CST3 CTBP1 CTDNEP1 CTNNB1 CTSD CYP3A5 DDX17 DHRS7 DNAJA1 EEF1A1 EEF2 EGFL7 EIF3E EIF3H EIF3L EIF4A2 EIF4B EIF5 EMC10 ERBB3 ERO1B FBXO7 FFAR1 FFAR4 FKBP8 G6PC2 GABARAP GNAQ GNB1 GNG10 HIPK2 HLA-E HNRNPC HNRNPK HSD17B12 HSP90AA1 HSP90B1 HSPA5 IAPP IGFBP2 IGFBP7 INSIG1 JUN KIF5C KLHL42 KTN1 LY6E MAN1A2 MAP1LC3A MGAT4A MRLN MTDH MYRF NFE2L2 NFKBIA OTULINL P4HB PABPC1 PATZ1 PAX6 PCBP2 PCSK2 PDIA3 PDIA4 PDIA6 PHC2 PIGT PLD3 PLOD3 PML POMC PPP1R15A PRKAR1A PSMA1 PSMD2 PTEN PTP4A2 PTPRN PYURF RAB11A RAB26 RABGGTB RAC1 RHOA RHOBTB3 RPL29 RPL3 RPL39 RPL4 RPL5 RPL6 RPL8 RPLP0 RPN2 RPS4Y1 RPS5 RTF1 RTN4 SARAF SCARB2 SCD SLC25A5 SNX3 SORL1 SPTSSA SQSTM1 SUMO2 SURF4 TAP1 TGOLN2 TMED2 TOR1A TPI1 TRAM1 TRIB1 TRIOBP TTR TUBA1B TUSC3 UBE2D2 UBE2D3 UBE2E3 UBE2I UBE2V2 VAMP2 VAPA VDAC1 VMP1 WSB1 WSB2 XBP1 YWHAE YY1 ZC3H12A

Column: NIHMS2113393-supplement-Data_S10.xlsx-Supplementary_Data_10-Unnamed_222
Genes (155): APLP2 ARL1 ASPH ATP6V0C BIRC3 BSCL2 CALR CDKN1A CHGA CNIH2 COPE CTSZ CYB5R1 DAD1 DDOST DNAJB9 DNAJC10 DNAJC15 DPM3 DTX3L EEF2 EIF4A2 ELOC EMC7 EPHX1 ERO1A ERO1B ESYT1 EVA1A FLOT1 G6PC2 GNG5 GPAA1 GSDMD HACL2 HERC5 HERC6 HERPUD1 HLA-A HLA-B HLA-C HLA-E HLTF HSD17B12 HSP90AA1 HSP90B1 HSPA1A HSPA1B HSPA5 IFI27 ISG15 KCNH2 KDELR1 KRT18 KRTCAP2 LPGAT1 MAGT1 MGST3 MRLN MUC13 NAPG NFKBIA NPM1 NUB1 OST4 OSTC PARK7 PARP1 PDIA4 PDIA6 PFDN2 PIGP PLA2G4C PLOD2 PLP2 PML PPY PSMA3 PSMA6 PSMA7 PSMB10 PSMB3 PSMB6 PSMB8 PSME1 PSME2 PTGES2 PTPRN RAB3B RAB3GAP2 RBCK1 RNF114 RNF213 RPL17 RPN2 RPS14 RTN1 RTN3 RTN4 SCD5 SCG2 SCG3 SEC11C SEC61B SEC61G SELENOK SERINC1 SGPP2 SIL1 SLC37A4 SLC39A7 SNX3 SPCS1 SPPL2A SQSTM1 SREBF1 SRI SSR3 STAT3 TAPBP TECR TFRC TIMP1 TMBIM6 TMCO1 TMED10 TMED3 TMED9 TMEM147 TMEM258 TRIM14 TRIM22 TRIM25 TUBA1A TUBA1B TUBA1C TUBB TUBB4B TUSC3 UBA52 UBB UBD UBE2L6 UBXN4 UCHL1 UCHL3 VEGFA VGF VLDLR VMP1 VWA1 WFS1 XBP1 YWHAE YWHAH

Column: NIHMS2113393-supplement-Data_S10.xlsx-Supplementary_Data_10-Gene_Ontology_Themes_Steroid_Nuclear_Receptors-associated_genes_at_24_hr_from_Supplementary_Data_9_Only_showing_adj_pvalue_0_05; NIHMS2113393-supplement-Data_S10.xlsx-Supplementary_Data_10-Unnamed_230
Genes (23): ANKH ARID5B CALR CHGA CTNNB1 DBI DDX5 FOXP1 HSD17B12 IDI1 INSIG1 LDLRAP1 MYL12A NCOA7 POMC SAT1 SCD SLCO1A2 SUMO2 TPD52 UBE2I VAPA YWHAH

Column: NIHMS2113393-supplement-Data_S10.xlsx-Supplementary_Data_10-Gene_Ontology_Themes_Steroid_Nuclear_Receptors-associated_genes_at_48_hr_from_Supplementary_Data_9_Only_showing_adj_pvalue_0_05; NIHMS2113393-supplement-Data_S10.xlsx-Supplementary_Data_10-Unnamed_239
Genes (51): ABAT ABCA1 ABCC3 ABLIM1 AKT1 ARID5B ASS1 CALM1 CALM2 CKB CREB3L2 CTSD EGR1 ETFB FLNB FOS FOSB GNAI1 GNAS GSTA1 GSTM4 HES1 HMGCS2 HSPA1A HSPA1B IGF1R JUN JUND KAT2B KCNJ6 MGST2 MYL12A NCOA3 NHERF1 PDK3 PDZK1 PGR PIK3R2 PLCB4 PPIF SAT1 SCD SCNN1A SCP2 SLC7A2 SOD3 SREBF1 STAG2 TBL1XR1 USF2 WFS1

Column: NIHMS2113393-supplement-Data_S10.xlsx-Supplementary_Data_10-Gene_Ontology_Themes_VEGFA_signaling-associated_genes_at_24_hr_from_Supplementary_Data_9_Only_showing_adj_pvalue_0_05; NIHMS2113393-supplement-Data_S10.xlsx-Supplementary_Data_10-Unnamed_247
Genes (48): ACTG1 BMP2 BRD4 BSG CALR CAPN2 CAPZB CDC42 CTNNB1 CYCS DNAJA1 DUSP5 EGR1 EIF3H EIF4G2 GAPDH HSP90AA1 HSPB1 IGFBP7 ITGB1 JUN LDHA MYH9 NAP1L1 NFKBIA NR4A2 OCLN P4HA2 P4HB PABPC1 PDIA6 PFN1 PGK1 PLOD3 PPP1CA PTMA RAB11A RAC1 RBM39 RHOA RPL5 SET SOD2 STAT3 TKT TMOD1 VEGFA YWHAE

Column: NIHMS2113393-supplement-Data_S10.xlsx-Supplementary_Data_10-Gene_Ontology_Themes_VEGFA_signaling-associated_genes_at_48_hr_from_Supplementary_Data_9_Only_showing_adj_pvalue_0_05; NIHMS2113393-supplement-Data_S10.xlsx-Supplementary_Data_10-Unnamed_255
Genes (38): AKT1 ALDOA CALR CLIC1 CYCS DNAJB9 ELOC EPRS1 GAPDH HSP90AA1 HSPA1A IGFBP7 LDHA NFKBIA PDE4DIP PDIA6 PFN1 RCN1 RPL10A RPL13A RPL27 RPL7 RPS11 RPS6 SDF2L1 SH3BGRL3 SOD2 SSR3 SSR4 STAT1 STAT3 TKT TMOD1 TMSB10 TMSB4X TXN VEGFA YWHAE

Column: NIHMS2113393-supplement-Data_S10.xlsx-Supplementary_Data_10-Gene_Ontology_Themes_Vesicle-associated_genes_at_24_hr_from_Supplementary_Data_9_Only_showing_adj_pvalue_0_05; NIHMS2113393-supplement-Data_S10.xlsx-Supplementary_Data_10-Unnamed_263; NIHMS2113393-supplement-Data_S11.xlsx-Supplementary_Data_11-Log2_Fold_Change_of_vesicle-associated_genes_at_24_hr_from_Gene_Ontology_Theme_showing_min_pct_0_25_p_val_adj_0_05_only
Genes (70): ACLY ACTB ACTN1 ALOX5 APLP2 APP ARL5A ASAH1 ATP1B1 ATP6AP1 ATP6AP2 ATP6V0C ATP6V1A CALR CD59 CD81 CDC42 CLU CST3 CTSB CTSD EEF1A1 EEF2 FAM3C GNAI2 GNB1 GOLGA4 GRN GSTP1 HLA-E HOOK1 HOOK2 HSP90AA1 HSP90B1 IRF7 ITM2B LAMP1 LAPTM4A LGALS3BP MYH9 PCSK2 PGAM1 PKM PPIA PSMD2 PTPRN2 RAB11A RAB3IP RAC1 RAP2B RHOA RHOB RHOBTB3 SERPINA3 SERPING1 SLC12A2 SNX3 SORL1 SQSTM1 TGOLN2 TICAM1 TMED2 TMEM230 TOR1A UBC VAMP2 VAPA VPS37B WIPI1 YWHAH

Column: NIHMS2113393-supplement-Data_S10.xlsx-Supplementary_Data_10-Gene_Ontology_Themes_Vesicle-associated_genes_at_48_hr_from_Supplementary_Data_9_Only_showing_adj_pvalue_0_05; NIHMS2113393-supplement-Data_S10.xlsx-Supplementary_Data_10-Unnamed_270
Genes (128): ACTR2 AKT1 ALDOA ANXA2 APLP2 APP AQP3 ASAH1 ASPH ATP1B1 ATP6V0B ATP6V0C ATP6V0E2 ATP6V1D B4GAT1 BACE1 BRI3 C1GALT1C1 CALM1 CALM2 CALR CAMK2D CAT CD55 CD81 CHPF CHST9 CIB1 CLIC1 CLU CST3 CTSB CTSD CTSH CTSZ DNAJC3 DPP7 DYNLT1 EDIL3 EEF1A1 EEF2 FTH1 FTL FXYD3 GAPDH GGA2 GNAS GNG10 GNG5 GOLGA2 GSDMD GSTP1 GYG1 HLA-A HLA-C HMGB1 HSP90AA1 HSPA1A HSPA1B INS INSR ITGB1 ITM2B ITPR1 KDELR1 KIF13A LAMP1 LAMP2 LDLR MAGT1 MVP MYL6 MYO1B NAPRT NFASC NME2 NPC2 PCMT1 PPIA PRDX4 PSAP PSMA3 PSMA6 PSMA7 PSMB10 PSMB3 PSMB6 PSMB8 PSME1 PSME2 PTGES2 PTPRN2 QPCT RAB12 RAB26 RAB3B RAP1A RPS27A RTN1 S100A11 SERPINB1 SERPINB6 SGSM1 SLC30A8 SLC36A4 SNAP25 SREBF1 SRI SRP14 ST3GAL5 STX3 TAGLN2 TFRC TIMP1 TIMP2 TMSB4X TOLLIP TSPAN1 TTR TUBA1C TUBB4B TUSC3 UBA52 UBB VAMP2 VLDLR WASL WSCD2
